Paper: PMC6437257
Gene lists read by software from the paper's tables and supplementary files (Rummagene). Names were converted to human gene symbols, whatever the organism studied; row order is not kept.

Column: 13300_2019_Article_562.nxml--SGLT_family
Caption: as renal gluconeogenesis, glomerular filtration, and glucose reabsorption in the proximal convoluted tubule (PCT) [2**3**]  Characteristics of SGLT family [13, 15]SLC5A1SLC5A2SLC5A4SLC5A9SLC5A10SLC5A11
Genes (6): SLC5A2, SLC5A9, SLC5A1, SLC5A11, SLC5A4, SLC5A10
